Gene lists read by software from the paper's tables and supplementary files (Rummagene). Names were converted to human gene symbols, whatever the organism studied; row order is not kept.

Genes (19): BMP2 TBX5 PTCH1 MYH6 TBX2 NOTCH2 IRX4 GJA1 JAG1 NOTCH1 NKX2-5 HEY1 USP44 HEY2 HAND1 FOXL1 MED20 HUWE1 FOXC2
Column: v1.xml-Table_2-Genes_Implicated_in_HLHS

Paper: PMC5577922
